Paper: PMC11128631
Source: Rummagene, which extracts columns of genes from supplementary tables. Genes are given as human symbols even where the study used another organism, and not in the table's order.

Column: fnins-18-1379658.nxml-Table_2-Stem_cell_marker
Genes (5): CSPG4, CD44, CD24, PROM1, GFAP
